Paper: PMC13680487
Source: Rummagene, which extracts columns of genes from supplementary tables. Genes are given as human symbols even where the study used another organism, and not in the table's order.

Column: v1.xml-Table_1-Mitophagy_types
Genes (8): SPATA33 MUL1 SMURF1 NLRX1 PHB2 FKBP8 BCL2L13 BNIP3
